Paper: PMC1794432
Source: Rummagene, which extracts columns of genes from supplementary tables. Genes are given as human symbols even where the study used another organism, and not in the table's order.

Column: gb-2006-7-12-r119.nxml--Gene
Caption: For 8 of 9 genes a good fit to the model is obtained with R**2**  Estimates of model parameters λ and IACTBGAPDHDDR1PIK3PNNZCCHC7POLHATP5LGNAS
Genes (9): ACTB, ATP5MG, DDR1, GAPDH, GNAS, PIK3CG, PNN, POLH, ZCCHC7
